Paper: PMC5422933
Gene lists read by software from the paper's tables and supplementary files (Rummagene). Names were converted to human gene symbols, whatever the organism studied; row order is not kept.

Column: 13059_2017_Article_1214.nxml--Ensembl_gene_ID
Caption: A. Of these 39, seven are included in the first group of 17, leaving 3**2**  Re-analysis of genes claimed to be newly discovered human horizontal gene transfers (HGT) in the Crisp et al. [1] studyHGT indexENSG00000070269ENSG00000102805ENSG00000116721ENSG00000157358ENSG00000232423ENSG00000117115, ENSG00000142619, ENSG00000142623, ENSG00000159339ENSG00000125458ENSG00000205309ENSG00000133561, ENSG00000133574, ENSG00000179144, ENSG00000196329, ENSG00000213203ENSG00000136153ENSG00000136830ENSG00000140718ENSG00000148288ENSG00000154122ENSG00000172757ENSG00000175573ENSG00000177181ENSG00000212907ENSG00000216937ENSG00000242265ENSG00000256062
Genes (7): CARNS1 CP MSRA EHHADH RIMKLB ACY3 CYP26A1

Column: 13059_2017_Article_1214.nxml--Gene_ID
Genes (16): NIBAN2 NT5C PRAMEF1 ANKH FTO PRAMEF6 TMEM260 PEG10 NT5M RIMKLA CFL1 C11orf68 CLN5 GBGT1 LMO7 CCDC7
